Source: Rummagene, which extracts columns of genes from supplementary tables. Genes are given as human symbols even where the study used another organism, and not in the table's order.

Genes (45): G6PD, PGM5, RPE, GPD1, HK1, RPIA, LDHA, ADPGK, ENO1, PGK1, SUCLA2, HK2, IDH3A, TPI1, ACO2, PFKM, PDK2, IDH1, MDH1, PGAM1, FH, PGM3, PKM, PGM2, LDHB, OGDH, PCK2, IDH3G, PGAM2, GK, MDH2, PGM1, PFKFB3, PGLS, GPD2, GAPDH, CS, PDK1, SDHB, TKT, G6PC3, IDH2, TALDO1, ALDOA, GPI
Column: cdd201795x10.xlsx-Table_S4-Unnamed_1
Caption: Click here for additional data file

Paper: PMC5596430
